Paper: PMC11443089
Gene lists read by software from the paper's tables and supplementary files (Rummagene). Names were converted to human gene symbols, whatever the organism studied; row order is not kept.

Column: 41598_2024_72559_MOESM3_ESM.xls-Table_S2-Unnamed_3
Genes (17): ABCC3 BASP1 C16orf95 CCDC178 DPP10 EDEM1 ESYT2 FBXO8 IRX1 KCNK2 LPAR1 MIS18BP1 PRKAG2 SLCO1A2 TMEM125 TMPRSS15 USP24
